Paper: PMC9358688
Source: Rummagene, which extracts columns of genes from supplementary tables. Genes are given as human symbols even where the study used another organism, and not in the table's order.

Column: Table_2.docx-0-GeneSymbol
Caption: value ≥ 1 and 320 genes as downregulation (GFOLD value ≤ −1) (Tables S1, **S2**)  Click here for additional data file
Genes (311): ARHGAP31 HERC5 ZNF496 TNFSF13B CHMP4B SLC25A37 DKK1 MCM7 PLK2 PANK2 STK10 STX3 FGF2 CCNL1 XRN1 GBP5 DNAJB6 CDT1 TRIP12 CMPK2 OAS2 CTNNBL1 SLC11A2 TRIM26 HMGA2 BTG3 EGR1 EVA1A E2F7 PSMD7 NFKBIE SMAD7 LAMTOR1 NCOA7 RPL10 RNF114 C21orf91 XAF1 NFKBIZ IFIT5 ACKR3 EBNA1BP2 TRAF3 NGFR HBP1 EDN1 CD74 MFSD2A CAB39 CDKN2B LAMC2 CDK11A ETV7 FMO5 MAP2K3 MX1 APOL6 PSMA2 CLCF1 DUSP6 ZCCHC2 IKZF5 NMI CCDC9 MYC CCL2 RND3 MDM2 IRAK2 SLC38A2 MT2A UBE2L6 SLC16A6 FUCA2 TGIF1 ADORA2A ZNF20 PIGF THEMIS2 USPL1 STC1 F3 IFIH1 ICAM1 ARRDC2 HIVEP2 LIF IRF2 TBX2 PLA2G4A ZNF92 SP110 GCH1 RRN3 OASL KDM7A TOP1 MX2 RIPK2 CXCL8 OTUD4 JARID2 OLFM2 ZNF433 IFIT2 JAK2 GFPT2 RPS8 NAV3 OAS1 ARL5B FLT3LG PDCD1LG2 DHX9 RPS25 RPL37 SAMD9 PPIF VCAM1 IRF1 RAB30 TNFAIP2 CLIC4 PARP14 SPAG1 ZSWIM4 ATF3 CSRNP1 DBT C11orf96 PML RELB AGO2 NFKB2 ADPRS EPSTI1 ZC3H12C ZNF134 PNPT1 YPEL2 EEF2 MED25 HERC6 GDF15 PTPN12 PTGS2 TRIM22 STK17B IL11 ISG20 ETS1 NFKBIA RHOC ZBTB43 NFKB1 GBP2 SAMHD1 TNFAIP6 TRIP10 RAB5C IL15RA HES1 ZNF844 STK40 PTPRE TVP23B IFIT3 JUN USP42 RPS6KA3 HERPUD1 MED30 CSF1 C1QTNF1 PRELP GBP3 ZC3H12A MTURN MOB1A CH25H SERPINE2 GADD45A BDKRB2 WARS1 IFI44 FST DDX39A EHD1 CCN1 WTAP UBXN7 CLK1 ITPRIP PDPN STAT5A IL4I1 NNMT NFAT5 NAB1 MAP3K8 MED24 KIN RIGI SAMD4A IRF7 BIRC3 CCL5 CCN2 NINJ1 DENND5A PANX1 FTH1 MDGA1 RNF152 IL1B RCAN1 RHEBL1 COX5A ZNF823 PMAIP1 SPSB1 ZC3HAV1 IL6 RPF1 CLIP2 HYCC1 APOL2 PPP1R15A HDAC9 ATP5MG CCNG2 KYNU ZNF442 PIM1 SOD2 LMTK2 NOCT SLC25A28 NSA2 CEBPD DCP1A MBIP NAMPT UXS1 SLC39A14 CHTOP IGFBP4 ID2 MTF1 XRCC6 BBC3 NIFK RNF121 MAFF TNFAIP3 MCL1 GBP4 HBEGF ADM SPRY2 CASP4 DUSP8 SLC2A3 ZNFX1 SLC43A3 PDXK TIPARP ZNF44 ENC1 ERRFI1 IFIT1 RSAD2 TENT5A IFNGR2 IL24 BATF2 MANF ARRDC3 CEBPB SKIL TP63 ZNF267 GADD45B DUSP1 SPHK1 EIF2AK2 PLK3 BPGM CXCL3 IFI44L ADAP1 LAP3 RPL27A VMP1 BCAR3 XBP1 OGFR CCL8 USP18 ZNF121 IL12A DNHD1 VEGFC RIPOR2 CWC22 KLF4 SLC22A23 TCIM PPA1 CRELD2 FLOT1

Column: Table_1.docx-0-GeneSymbol
Caption: upregulation (GFOLD value ≥ 1) and 320 genes as downregulation (GFOLD value ≤ −1) (**Tables S1**)  Click here for additional data file
Genes (309): HOXA11 COPRS ADAMTS1 RIPPLY3 TBC1D31 HRAS MAN1C1 ZNF598 CCDC97 LOXL1 PERP LURAP1L SSR2 ACAD11 CEP170 CPSF3 RPL38 TRIM2 ZNF32 MPLKIP RTF2 PDGFRA GGCT IPO11 MOGS ZNF322 MTA3 SEPHS2 SFR1 ABCA2 RNF40 ATP5F1B RPL22 CDCA2 P2RX6 DNAJC17 FOXG1 PPP1R35 ACVR1 STK32C ITPKB PI15 APOBEC3B HSPA2 SEC23IP SCARB1 TIGD5 SH3BP4 CSTF1 EPHB4 ATG16L2 PDE5A NENF PLAAT3 POLR3GL TWSG1 INTS9 CCT4 FAIM UMPS AKT1S1 SRSF6 PPP1R12B RGCC SATB2 PPOX DCAF13 SCFD2 ATG4D HDAC4 CSE1L MAP7D1 CEBPG IARS2 CIT PYGB SLC61A1 SOX2 ORAI3 DYNC2LI1 FBXL15 NFE2L2 METTL9 ORC3 GALNT7 HSD17B10 GYG2 AGK DEK PARL ARHGAP33 CASD1 ISCU PGLS GINS1 CDH11 TERT DDR1 SDCCAG8 RHOBTB3 CLSTN3 CLCA2 RPS9 HEXIM1 CDCA7 SRXN1 ZNF689 PTGFR ZNF580 INTS15 CDC23 UBE2C THAP7 TOM1 CLDN23 TMEM100 FIBIN CHRAC1 AGR2 BTBD6 SFT2D3 HDGF PIF1 KIAA2013 TOPBP1 MOB3A TPRN FOXF2 TGIF2 SNRPD3 C6orf47 PGRMC1 ZYG11B DNAJA3 PGAM1 SEMA4B KNOP1 BCL7C BUD23 SLC10A3 HOXA10 MLLT11 IVNS1ABP HRCT1 AP2S1 RAB5B NDUFS5 PSMB7 MAFG UFC1 FHIP2B HSPA8 C2 ZSCAN31 SPNS1 CDC42EP1 LTB4R CCDC77 UCK1 C4orf46 EZH1 CDCA3 ZDHHC23 CHSY1 ELP2 CHMP4A IRF2BP1 PON2 HS6ST1 SLC5A5 CIRBP CBLN2 IDH1 ABCD3 MPG NLRX1 LGR4 BIN1 LRRFIP1 DYNC2H1 CDH24 METRN PARG THBD YEATS4 MVP SC5D FOXM1 CALM2 ANKRD11 HOXA3 NAPRT PLCD3 RANBP9 TP53I11 FADD ARFRP1 PSMG3 PSENEN MRPL49 MRPL40 MPP1 CDK1 TRIP6 EIF4E2 ZNF746 SP3 RPL41 PARP16 EDEM2 SERTAD4 U2AF1 DBI SIGMAR1 CASKIN2 TAF4 PTBP1 ALKBH7 USP5 PDXP SGSH GCLC AJUBA LIMCH1 NAGLU ZWINT SEZ6L2 NEURL1B RALGDS MYL6 KAZN PLPP6 E2F2 TOP2A IER5L SAMM50 TRAM2 C1S RAB40C FAM78B IL10RB MRPL24 PRADC1 PPP1R3C KAT6B MPRIP PNPLA6 RRAGC RNF34 RXRA BLOC1S4 CARD19 PBX1 MINK1 PGGT1B C2CD5 ARL8A NALCN CLIC1 PAK4 RPAIN PRPF19 GDF5 HCN2 EPHX1 ZBTB4 RPS20 HMGN1 SDSL XPO6 DMRTA2 PPP4R1 EIF4B HIF1A BIVM NDUFB2 RNF20 AP1S1 CENPB CHST14 PSMB4 UQCRQ TSHZ1 SARS2 RPS13 CEP120 UBA7 MRPL16 YPEL3 BBLN DGKD CNNM4 NDUFS7 LCMT2 WNT5A IFT172 ERF CUEDC1 INO80E ZNF768 PSRC1 MEGF9 GPX1 DVL1 HIRA ARL5A PIGC INPPL1 NTMT1
